Paper: PMC12824169 (part 1 of 4)
Source: Rummagene, which extracts columns of genes from supplementary tables. Genes are given as human symbols even where the study used another organism, and not in the table's order.

Column: 41598_2025_32503_MOESM1_ESM.xlsx-upregulated_genes-List_of_genes_upregulated_by_tunicamycin_in_HepG2_cells
Genes (2132): AAGAB, AAK1, AAMP, AARS1, ABCA5, ABCC1, ABCD4, ABCE1, ABCF2, ABCG2, ABHD17C, ABITRAM, ABL1, ACADVL, ACAT1, ACOT9, ACSL1, ACTG1, ACTN1, ACTR1B, ACTR3, ACTR5, ADAM10, ADAM17, ADAM9, ADAR, ADGRG1, ADGRG6, ADM2, ADO, ADORA2B, ADSL, AFF1, AGA, AGFG1, AGK, AGR2, AGTPBP1, AHCY, AIDA, AIFM2, AIG1, AIMP1, AIMP2, AK2, AK6, AKAP12, AKAP17A, AKIRIN1, AKNA, AKR1B1, AKR1B10, AKR1C1, AKR1C2, AKT1, ALDH1L2, ALDH2, ALDH6A1, ALG13, ALG14, ALG2, ALG5, ALKBH1, AMFR, AMN1, AMZ2, ANAPC13, ANKRD27, ANKRD40, ANKRD42, ANP32B, ANP32E, ANTXR2, ANXA3, ANXA5, ANXA6, ANXA7, AOX1, AP1AR, AP3D1, AP3S1, APEX1, API5, AQP3, ARCN1, ARF1, ARF4, ARF6, ARFGAP3, ARFGEF2, ARFGEF3, ARG2, ARHGAP39, ARHGAP40, ARHGAP9, ARHGEF1, ARHGEF2, ARID3A, ARIH1, ARK2N, ARL1, ARL16, ARL2BP, ARL5B, ARL8A, ARMC10, ARMC8, ARMCX3, ARPC1A, ARPC1B, ARPC3, ARPP19, ARRDC4, ARSB, ASAH2B, ASAP2, ASCC2, ASF1A, ASNS, ASNSD1, ASPH, ATAD1, ATF3, ATF6, ATG101, ATG13, ATG16L1, ATG3, ATL2, ATMIN, ATN1, ATOSB, ATP11B, ATP2A2, ATP5F1A, ATP5F1B, ATP5F1C, ATP5F1D, ATP5MK, ATP5PD, ATP6V0A2, ATP6V0B, ATP6V0D2, ATP6V1G1, ATP6V1H, ATP8B2, ATRN, ATXN1, AZI2, AZIN1, B4GALT1, B4GALT2, B4GALT3, B4GALT4, BAG2, BAG3, BAG6, BAIAP2L1, BAZ1A, BBS12, BBS7, BBX, BCAS2, BCAT1, BCDIN3D, BCL10, BCL11A, BCL2L13, BCL2L2, BCL7B, BECN1, BEND7, BEST1, BET1, BHLHE40, BICRA, BKGD, BLOC1S4, BLOC1S6, BMI1, BOD1, BOLA3, BORA, BPGM, BPIFB2, BPNT1, BPNT2, BRF2, BRIX1, BROX, BRPF3, BSG, BTBD1, BTF3, BTF3L4, BTG3, BUD23, BZW2, C11orf58, C12orf57, C12orf75, C15orf61, C17orf67, C17orf75, C1D, C1QBP, C1orf122, C1orf174, C1orf198, C1orf226, C1orf53, C2, C2CD2L, C2CD5, C2orf76, C4BPA, C5orf24, C6orf132, C6orf62, C9orf78, CA9, CAB39, CACNA2D4, CALCOCO2, CALM2, CALR, CAMK2N1, CAMSAP2, CAMTA1, CAMTA2, CANX, CAPG, CAPN5, CAPZA2, CAPZB, CARNMT1, CASK, CASP4, CASP8, CASP9, CBLL1, CBX6, CBX8, CC2D1B, CCAR2, CCDC174, CCDC43, CCDC50, CCDC59, CCDC90B, CCDC91, CCDC92, CCL20, CCN1, CCNB1IP1, CCNC, CCNDBP1, CCNG1, CCNG2, CCNH, CCNI, CCNJ, CCNO, CCNY, CCNYL1, CCPG1, CCT2, CCT4, CCT8, CCZ1, CCZ1B, CD164, CD55, CD58, CDC123, CDC23, CDC37, CDC42, CDC42BPA, CDC42SE1, CDC42SE2, CDH1, CDK17, CDK2AP2, CDK5RAP3, CDK7, CDK8, CDKN2A, CDKN2B, CDON, CDR2, CDV3, CEBPB, CEBPG, CEMIP2, CEP170B, CEP20, CERS2, CERS6, CFAP20, CFAP298, CFAP36, CFAP68, CFL1, CFL2, CGGBP1, CHCHD10, CHCHD2, CHCHD3, CHIC2, CHM, CHMP1B, CHMP4C, CHMP5, CHMP7, CHPT1, CHRAC1, CHST14, CHSY1, CHUK, CIAO2B, CIPC, CISD1, CISD2, CKAP4, CKMT2, CKS1B, CKS2, CLCF1, CLCN2, CLCN3, CLDN1, CLDND1, CLGN, CLIC1, CLIC4, CLINT1, CLK3, CLNS1A, CLPP, CLPTM1L, CMAS, CMPK1, CMSS1, CMTM4, CMTM8, CMTR2, CNDP2, CNEP1R1, CNIH1, CNIH4, CNN2, CNOT12, COA1, COA4, COA6, COG3, COG5, COL16A1, COLGALT2, COMMD2, COPA, COPB1, COPE, COPG1, COPS2, COPS3, COPS5, COPS7A, COPS7B, COPS8, COQ10B, COQ5, COX18, COX6C, COX7A2L, CPE, CPEB3, CPEB4, CREB3, CREB5, CREG1, CRELD1, CRELD2, CRIPT, CRK, CRTC2, CRY1, CRYZ, CSDE1, CSF1, CSGALNACT2, CSNK1A1, CSNK1G3, CSNK2A1, CSNK2A2, CSNK2B, CSRNP2, CSRP1, CSTA, CSTB, CTBS, CTDSP2, CTF1, CTH, CTHRC1, CTIF, CTNNA1, CTSL, CXCL16, CYB561, CYB5A, CYB5D1, CYCS, CYLD, CYP20A1, CYP39A1, CYP4F11, CYSTM1, DAD1, DAGLA, DAP, DAP3, DAZAP1, DBN1, DCAF12, DCAF13, DCAF5, DCBLD2, DCLRE1A, DCPH1, DCTD, DCTN6, DCUN1D5, DDB1, DDIT3, DDOST, DDR2, DDX18, DDX19B, DDX21, DDX42, DDX49, DECR1, DEDD, DENND1A, DENND5A, DENR, DERA, DERL1, DERL2, DESI1, DESI2, DEXI, DFFB, DHODH, DHRS7, DHX16, DHX58, DIAPH2, DKC1, DLD, DLK2, DLX1, DLX2, DNAAF2, DNAAF4, DNAAF5, DNAAF9, DNAJA2, DNAJA3, DNAJB11, DNAJB9, DNAJC1, DNAJC10, DNAJC12, DNAJC14, DNAJC19, DNAJC22, DNAJC25, DNAJC3, DNAJC6, DNAJC7, DNAL1, DPAGT1, DPH3, DPM1, DPP9, DR1, DRAM2, DRC4, DRC8, DRC9, DSG2, DST, DSTN, DTD1, DTWD2, DUSP11, DUSP12, DUSP6, DUSP7, DVL3, DYM, DYNC2H1, DYNC2LI1, DYNLL1, DYNLT1, DYNLT3, DYRK4, DYSF, E2F4, E2F5, EAF1, EAF2, EBAG9, EBNA1BP2, ECD, ECPAS, EDEM1, EDEM2, EDEM3, EDF1, EEF1A1, EEF1B2, EEF1E1, EEF2, EFCAB14, EGR1, EGR4, EIF1, EIF1AD, EIF1B, EIF2A, EIF2AK3, EIF2B1, EIF2B2, EIF2D, EIF2S1, EIF2S2, EIF2S3, EIF3E, EIF3H, EIF3I, EIF3J, EIF3M, EIF4A3, EIF4B, EIF4EBP1, EIF4G2, EIF4G3, EIF4H, EIF5, EIF5A, EIF5A2, EIF5AL1, EIF6, EIPR1, ELAPOR2, ELAVL1, ELL, ELOA, ELOC, ELP4, EMC1, EMC2, EMC7, EMC9, EML2, EML4, ENOX2, ENSA, ENTR1, EOMES, EPHA2, EPHB4, EPRS1, EPS8, ERAP1, ERCC1, EREG, ERLEC1, ERLIN1, ERN1, ERO1B, ERP44, ESD, ESF1, ESRRA, ESYT1, ETF1, ETFA, ETFDH, ETNK1, ETS2, ETV3, ETV5, EVA1A, EVI5L, EWSR1, EXD2, EXOSC1, EXOSC3, EXOSC5, EXOSC8, F2R, F2RL1, F7, FABP2, FADD, FADS3, FAF2, FAIM, FAM107B, FAM110B, FAM120AOS, FAM131A, FAM149B1, FAM174A, FAM177A1, FAM199X, FAM204A, FAM216A, FAM219A, FAM241A, FAM3C, FAM91A1, FASTKD3, FAU, FBH1, FBLIM1, FBRSL1, FBXL12, FBXL3, FBXL4, FBXO10, FBXO16, FBXO25, FBXO28, FBXO3, FBXO38, FBXO4, FBXO7, FBXO8, FBXW11, FCER1G, FCHO1, FDX1, FECH, FERRY3, FH, FICD, FILIP1L, FIP1L1, FIS1, FKBP11, FKBP14, FKBP2, FKBP4, FLII, FLNB, FLRT2, FLVCR2, FNDC3A, FNDC4, FOSL1, FOSL2, FOXA2, FOXJ1, FOXJ3, FOXK2, FRA10AC1, FRMD5, FRY, FTH1, FTSJ1, FUT1, FUT3, FXN, FYRD1, FYTTD1, GAB2, GABARAPL1, GABARAPL2, GABPA, GADD45A, GALK2, GAR1, GARS1, GART, GBE1, GCC1, GCH1, GCKR, GCLC, GCLM, GCNT3, GDAP1, GDF15, GEMIN2, GET1, GFOD2, GFPT1, GHITM, GK, GLIPR1, GLIS3, GLRX, GLRX2, GLRX3, GLS, GLTP, GMDS, GMPPA, GMPR2, GNAS, GNB1, GNB2, GNE, GNG12, GNG5, GNPNAT1, GOLGA3, GOLGA7, GOLT1B, GON7, GORASP2, GOSR1, GOT1, GPAT3, GPC4, GPCPD1, GPD1, GPD1L, GPN3, GPR83, GPRC5A, GRAMD4, GRB10, GRB2, GRHL1, GRSF1, GSDME, GSKIP, GSR, GTF2A1, GTF2A2, GTF2E2, GTF2H1, GTF2H2, GTF2H3, GTF2H5, GTF3C6, GTPBP2, GYG1, H1-0, H3-3B, HACL1, HADHB, HAPSTR1, HARBI1, HARS1, HAS3, HAX1, HCAR3, HDDC2, HDLBP, HEATR3, HEATR5B, HERPUD1, HES1, HEXIM1, HIBADH, HID1, HIKESHI, HINT1, HINT2, HIVEP2, HK2, HKDC1, HLA-A, HLA-C, HLCS, HM13, HMBOX1, HMCES, HMGB2, HMGN1, HNRNPA2B1, HNRNPA3, HNRNPAB, HNRNPD, HNRNPH3, HNRNPU, HOMER2, HOOK1, HOXD1, HS2ST1, HS6ST1, HSD17B4, HSP90B1, HSPA13, HSPA1B, HSPA8, HSPA9, HTRA2, HYOU1, IARS1, IARS2, IBTK, IDE, IDH1, IDH3A, IER3, IER3IP1, IFRD1, IFT43, IFT52, IGF2R, IGFBP1, IL11, IL23A, ILF2, IMP4, IMPA1, IMPDH2, INPP1, INPP5E, INTS10, INTS12, INTS14, INTS8, IPMK, IPO7, IPPK, IQCB1, IRAK2, ISCA1, ISCA2, ISCU, ISG20, ISG20L2, ISL2, ISOC1, ISOC2, ITGA2, ITGA6, ITGAV, ITGAX, ITIH2, ITPR1, ITPRID2, JAG1, JKAMP, JOSD1, JTB, JUN, JUNB, KANSL2, KATNB1, KCMF1, KCNG3, KCNK13, KCNMB3, KCTD13, KCTD15, KCTD20, KCTD5, KDELR2, KDM1B, KDM3A, KDM5C, KDM6B, KGD4, KHDC4, KIAA0930, KIAA1191, KIF3A, KIF3B, KIF3C, KIF5A, KIFC3, KLF10, KLF13, KLF16, KLF6, KLHDC7B, KLHL15, KLHL2, KLHL5, KLHL7, KRAS, KRCC1, KRR1, KRT10, KRT18, KRT23, KRT8, KSR1, KTI12, KYNU, L1CAM, L3HYPDH, LAMB2, LAMTOR3, LARP1, LARP1B, LARP4B, LARP6, LARS1, LATS1, LBHD1, LCN2, LDLRAD3, LEO1, LETM2, LGALS1, LGALS3, LHFPL2, LIAT1, LIF, LIG4, LIMK1, LIN7C, LMAN1, LMAN2, LMLN, LMO4, LMTK2, LONP1, LONRF1, LOX, LOXL4, LPCAT4, LPGAT1, LRFN4, LRIG2, LRP10, LRPPRC, LRRC37B, LRRC41, LRRC49, LRRC59, LRRFIP2, LSM1, LSM10, LSM14A, LSM5, LTA4H, LTAP1, LTV1, LURAP1L, LYPLA1, LYSMD2, LYSMD3, LZTFL1, LZTS2, LZTS3, MACIR, MAD2L1BP, MAFF, MAFG, MAFK, MAGEF1, MAGOH, MAGT1, MAIP1, MAK16, MAL2, MAN1A1, MAN1A2, MANF, MAP1B, MAP1LC3B, MAP2K1, MAP4, MAPK13, MAPK6, MAPK7, MAPK8, MAPK9, MAPKAP1, MAPKAPK5, MAPRE1, MARCHF5, MARCHF9, MARF1, MARS1, MARS2, MAT2B, MAX, MAZ, MB21D2, MBD1, MBTPS2, MCAM, MCFD2, MCM3AP, MCMBP, MCUR1, MDH2, ME2, MEAF6, MED10, MEF2D, MEI1, MEST, METRNL, METTL17, METTL22, METTL2A, METTL5, METTL8, METTL9, MFAP3, MFN1, MFSD1, MFSD12, MFSD6, MGAT2, MGST1, MGST3, MIA3, MICAL2, MICALL1, MICU2, MIDN, MIF, MIF4GD, MIS12, MISO1, MIX23, MKNK2, MKRN1, MKRN2, MLX, MMADHC, MMD, MNX1, MOB1A, MOB1B, MOB4, MOCOS, MON2, MORC2, MORC4, MORF4L2, MORN2, MOSMO, MOSPD1, MOSPD2, MPV17L2, MPZL1, MRFAP1, MRPL18, MRPL19, MRPL3, MRPL32, MRPL33, MRPL34, MRPL36, MRPL39, MRPL42, MRPL44, MRPL47, MRPL50, MRPL52, MRPL54, MRPL58, MRPL9, MRPS14, MRPS22, MRPS23, MRPS35, MRRF, MSS51, MST1, MSTO1, MSX1, MTA1, MTCL1, MTDH, MTFMT, MTFR1, MTHFD1L, MTHFD2, MTMR3, MTMR4, MTMR6, MTURN, MTX2, MUS81, MX2, MXD1, MXI1, MYADM, MYC, MYDGF, MYH4, MYL12A, MYL12B, MYO10, MYOM3, MZT1, N4BP2, NAA10, NAA20, NAALAD2, NAB2, NABP1, NANOS1, NANS, NAP1L1, NARS1, NAV2, NBPF1, NCF2, NCKAP1, NCOA1, NCOA5, NCSTN, NDEL1, NDFIP2, NDUFA1, NDUFA12, NDUFAF2, NDUFB3, NDUFB5, NDUFC1, NDUFS4, NDUFV3, NECAP1, NECAP2, NEK7, NFATC3, NFE2L1, NFE2L3, NFKBIB, NFU1, NFXL1, NIFK, NIP7, NIPA1, NIPA2, NIPSNAP2, NIPSNAP3A, NKAP, NKAPD1, NME7, NOC2L, NOL6, NOL7, NOLC1, NOP10, NOP16, NOP2, NOTUM, NPIPA1, NPM1, NPM3, NQO1, NR0B2, NRAS, NSMAF, NSMCE3, NSUN2, NT5C3A, NT5DC2, NT5E, NUBP1, NUCB1, NUCB2, NUDCD2, NUDT15, NUDT21, NUFIP2, NUMB, NUP205, NUP37, NUP54, NUP98, NUS1, OAT, OAZ1, ODC1, OGT, OPTN, ORAI2, ORM1, ORMDL1, OS9, OSBP, OSCAR, OSGIN2, OSMR, OST4, OSTC, OSTF1, OTUD1, OTUD6B, OXA1L, P2RX1, P4HB, PA2G4, PABPC1, PABPC1L, PAFAH1B2, PAICS, PAIP1, PAIP2, PALS2, PAPOLA, PAQR3, PARL, PARVA, PATL1, PAX6, PBX2, PCBD2, PCCB, PCF11, PCID2, PCIF1, PCK2, PCNP, PCNX3, PCNX4, PDCD2, PDCD2L, PDCD5, PDCD6, PDCD6IP, PDCL3, PDE4D, PDGFA, PDHB, PDHX, PDIA3, PDIA4, PDIA5, PDIA6, PDIK1L, PDK1, PDLIM3, PDLIM5, PDLIM7, PECR, PEF1, PEX13, PEX5, PFDN2, PFDN4, PFN1, PFN2, PGAM5, PHC1, PHC2, PHF10, PHF13, PHF2, PHF8, PHLDA1, PHLDA2, PI4K2A, PIAS3, PIGA, PIGB, PIGBOS1, PIGL, PIGP, PIK3CB, PIM1, PIM2, PIM3, PIP4K2C, PISD, PITPNA, PJA2, PKD2, PKD2L1, PLA2G12A, PLCB1, PLCD3, PLD6, PLEK2, PLEKHA2, PLEKHA3, PLEKHH2, PLEKHO1, PLK2, PLK3, PLPP5, PLPP6, PLXNA3, PM20D2, PNMA1, PNO1, PNP, PNPO, PNPT1, PNRC1, POC1B, POGLUT3, POLG2, POLI, POLR1C, POLR1D, POLR1H, POLR2B, POLR2D, POLR2K, POLR2M, POLR3F, POLR3G, POTEF, PPA1, PPA2, PPARD, PPARG, PPARGC1B, PPFIBP1, PPIB, PPID, PPIF, PPIL1, PPM1H, PPP1CB, PPP1R11, PPP1R14B, PPP1R15A, PPP1R35, PPP2CB, PPP2R1A, PPP3CA, PPP3CC, PPP4C, PPRC1, PPTC7, PRCC, PRDX3, PRDX4, PRDX5, PRDX6, PREB, PRELID3B, PREPL, PRKAA1, PRKAB2, PRKAR1A, PRKCI, PRKRA, PRMT3, PRMT5, PRNP, PROSER1, PRPF18, PRPH, PRPSAP1, PRPSAP2, PRRC1, PRSS8, PRXL2C, PSAP, PSAT1, PSMA1, PSMA3, PSMA5, PSMB2, PSMC2, PSMD10, PSMD11, PSMD14, PSMD6, PSME3, PSMF1, PSMG2, PSTK, PTGR1, PTP4A1, PTP4A2, PTPDC1, PTPN3, PTPN9, PTPRH, PTS, PURB, PUS7, PVR, PWP1, PWWP2A, PXDC1, PYCR1, PYCR2, PYGB, PYURF, QNG1, QPCTL, RAB10, RAB11A, RAB18, RAB1A, RAB20, RAB21, RAB22A, RAB27A, RAB28, RAB30, RAB5A, RAB5B, RAB6A, RAB8B, RABAC1, RABGGTB, RAC1, RACK1, RAD17, RAD23B, RAF1, RALA, RAMAC, RAN, RANBP10, RANBP9, RAP1GAP2, RAP2A, RAP2B, RAP2C, RAPH1, RARA, RASD1, RASGRF2, RASSF3, RB1, RBKS, RBM24, RBM3, RBM42, RBM47, RBM7, RBMS1, RBPMS, RCC1, RCC2, RCL1, RCN1, RCOR2, RDH10, REEP5, RELB, RER1, REXO2, RFK, RFT1, RFX7, RGL1, RGMB, RGP1, RHBDD1, RHEB, RHOA, RHOB, RHOBTB3, RHOQ, RIDA, RINL, RIOK3, RIPK1, RIPK2, RLIG1, RMC1, RMND1, RMND5A, RMP64, RNASEH2B, RNF11, RNF114, RNF128, RNF13, RNF130, RNF138, RNF14, RNF141, RNF146, RNF185, RNF187, RNF41, RNF44, RNF5, RNFT1, RNH1, RNPS1, ROBO1, RPAIN, RPE, RPF2, RPL10, RPL10A, RPL11, RPL12, RPL13, RPL13A, RPL14, RPL15, RPL18A, RPL19, RPL21, RPL22, RPL22L1, RPL23, RPL23A, RPL24, RPL26, RPL26L1, RPL27, RPL28, RPL29, RPL3, RPL30, RPL31, RPL32, RPL34, RPL35A, RPL36, RPL36AL, RPL37, RPL38, RPL4, RPL5, RPL6, RPL7L1, RPL9, RPLP0, RPLP2, RPN1, RPS12, RPS13, RPS15A, RPS16, RPS18, RPS19, RPS2, RPS21, RPS23, RPS25, RPS26, RPS29, RPS3A, RPS6, RPS6KL1, RPS7, RPS8, RPSA, RRAS, RRAS2, RRN3, RRP15, RRP9, RSL1D1, RSL24D1, RSRP1, RSU1, RTRAF, RUSF1, RUVBL1, RWDD1, RWDD2A, RWDD4, RXYLT1, RYK, S100A11, S100A6, S100P, SAFB, SAMD1, SAMD4B, SAMD5, SAR1B, SARAF, SARS1, SAT1, SBDS, SCFD1, SCRN1, SCYL1, SDC4, SDCBP, SDE2, SDF2L1, SDF4, SDHB, SDHD, SEC11A, SEC11C, SEC13, SEC14L1, SEC23A, SEC23B, SEC24C, SEC24D, SEC61A1, SEC61B, SEC61G, SEC62, SEC63, SEH1L, SEL1L, SELENOF, SELENOI, SELENOK, SELENOM, SELENOP, SELENOS, SEM1, SENP2, SENP6, SENP8, SEPHS1, SEPHS2, SEPTIN2, SERF2, SERINC1, SERINC3, SERP1, SERPINB8, SERPINC1, SERPINE1, SERPINE2, SERPINH1, SERTAD1, SET, SETD3, SETD6, SETX, SF1, SF3A3, SF3B4, SF3B6, SGCB, SGCE, SGK3, SGMS2, SGPP1, SGTB, SH3BGRL3, SH3BP4, SH3GLB1, SH3KBP1, SH3RF1, SH3TC1, SHANK3, SHMT2, SHOC2, SIK1, SIL1, SIPA1L1, SKIC3, SKIC8, SLC10A3, SLC10A7, SLC16A5, SLC17A2, SLC17A5, SLC17A9, SLC18B1, SLC19A2, SLC1A5, SLC20A1, SLC20A2, SLC22A31, SLC25A16, SLC25A22, SLC25A27, SLC25A30, SLC25A36, SLC25A38, SLC25A44, SLC25A46, SLC25A5, SLC25A51, SLC2A1, SLC2A10, SLC30A5, SLC30A7, SLC31A1, SLC33A1, SLC35A2, SLC35A5, SLC35B1, SLC35C1, SLC35D2, SLC35F5, SLC35F6, SLC36A1, SLC38A1, SLC38A9, SLC39A14, SLC39A6, SLC3A2, SLC41A2, SLC43A2, SLC44A1, SLC49A4, SLC4A11, SLC4A2, SLC67A2, SLC6A6, SLC6A9, SLC71A1, SLC71A2, SLC7A1, SLC7A11, SLC7A2, SLC7A9, SLC9A1, SLC9D1, SLTM, SMARCAL1, SMIM11, SMIM13, SMIM14, SMIM15, SMIM20, SMIM26, SMIM30, SMOX, SMURF2, SNRPA1, SNRPB2, SNRPF, SNTB1, SNU13, SNX24, SNX9, SOCS2, SOCS4, SOCS6, SORL1, SOWAHC, SOX18, SOX4, SP5, SPATA2, SPCS1, SPCS2, SPCS3, SPIN3, SPINDOC, SPINK1, SPIRE1, SPOCK2, SPP1, SPRED2, SPRY4, SPRYD7, SPSB1, SPTAN1, SPTBN1, SQSTM1, SREK1IP1, SRF, SRM, SRP19, SRP54, SRP72, SRP9, SRPRA, SRPRB, SRSF1, SRSF9, SSBP1, SSH1, SSR1, SSR2, SSR3, SSR4, ST6GALNAC4, STAM2, STAMBP, STARD3NL, STARD5, STEAP1, STEAP2, STEAP3, STK10, STK17A, STK24, STK39, STK40, STOML2, STRAP, STRN, STT3A, STT3B, STX16, STX3, STX6, STX7, STXBP3, SUB1, SUCO, SUMO1, SUN1, SURF4, SURF6, SVBP, SYBU, SYF2, SYNE1, SYPL1, SYVN1, TAB2, TADA2B, TAF1, TAF12, TAF13, TAF1D, TAF4, TAGLN, TANK, TAP2, TARS1, TARS2, TATDN3, TAX1BP1, TBC1D14, TBC1D30, TBCA, TBCB, TBCCD1, TBKBP1, TBL2, TBPL1, TCEA1, TCEAL4, TCF20, TCIM, TCP1, TCP11L2, TDP2, TDRD7, TEAD3, TES, TESK1, TFB2M, TFG, TGFBR1, TGIF2, THAP11, THAP4, THAP5, THBS2, THOC3, THOC6, THOC7, TIAL1, TICAM1, TIGAR, TIMM17A, TIMM50, TIMM9, TIMMDC1, TIPRL, TJP1, TLK2, TLN1, TLNRD1, TM4SF19, TM4SF5, TM9SF2, TM9SF3, TMBIM6, TMCO1, TMED10, TMED2, TMED5, TMED7, TMED9, TMEM106B, TMEM123, TMEM126A, TMEM128, TMEM14B, TMEM150A, TMEM167A, TMEM170A, TMEM182, TMEM184A, TMEM185B, TMEM216, TMEM230, TMEM242, TMEM243, TMEM267, TMEM268, TMEM33, TMEM39A, TMEM41B, TMEM43, TMEM50A, TMEM50B, TMEM59, TMEM63B, TMEM64, TMEM69, TMEM87A, TMEM87B, TMEM9, TMSB10, TMTC2, TMX3, TMX4, TNFRSF10B, TNFRSF10D, TNFRSF12A, TNFSF4, TNRC6C, TOM1L1, TOMM20, TOMM40, TOMM40L, TOP1, TOP2B, TP53, TP53INP2, TPD52, TPMT, TPT1, TRAF3, TRAF4, TRAFD1, TRAM1, TRAM2, TRAPPC11, TRAPPC12, TRAPPC8, TRIB1, TRIB3, TRIM35, TRIM36, TRIM5, TRIP10, TRIP4, TRIQK, TRIT1, TRMT112, TRMT6, TRNP1, TRPM6, TRPT1, TRPV2, TRRAP, TRUB1, TRUB2, TSC22D4, TSEN15, TSFM, TSG101, TSLIG1, TSLIG3B, TSN, TSNAX, TSPAN1, TSPAN13, TSPAN14, TSPYL2, TSR1, TTC14, TTC17, TTC27, TTC8, TUBA1A, TUBB2B, TUBB6, TUBE1, TULP3, TXN, TXNDC11, TXNDC15, TXNDC9, TXNRD1, TYMP, U2AF1, UAP1, UBA5, UBALD1, UBALD2, UBAP1L, UBE2A, UBE2B, UBE2C, UBE2D1, UBE2D2, UBE2E1, UBE2G1, UBE2J1, UBE2M, UBE2Q1, UBE2Q2, UBE2T, UBE3A, UBFD1, UBL3, UBR1, UBXN1, UBXN4, UCHL3, UCK2, UCKL1, UCP2, UFM1, UFSP2, UGDH, UGGT1, UGGT2, UIMC1, UNC50, UPF3A, UPP1, UQCC4, URI1, USB1, USO1, USP19, USP25, USP38, USP43, UTP11, UTP15, UTP4, UTP6, VAMP2, VAPA, VASP, VBP1, VCAN, VCP, VCPIP1, VEGFA, VKORC1L1, VLDLR, VPS26A, VPS37A, VPS72, WARS1, WDFY1, WDPCP, WDR19, WDR26, WDR35, WDR41, WDR45, WDR74, WDR75, WDR89, WIPI1, WIZ, WRNIP1, XIAP, XPNPEP1, XPO5, XPOT, XTBD1, YARS1, YBX3, YDJC, YES1, YIF1B, YIPF4, YIPF5, YIPF6, YKT6, YME1L1, YPEL5, YRDC, YWHAE, YWHAG, YWHAZ, ZBTB10, ZBTB2, ZBTB6, ZBTB7A, ZBTB8A, ZC3H7B, ZCCHC7, ZDHHC13, ZDHHC5, ZDHHC8, ZFAND1, ZFAND2A, ZFAND3, ZFAND5, ZFHX2, ZFP36, ZFP64, ZFPL1, ZIC5, ZMYM6, ZNF121, ZNF140, ZNF146, ZNF165, ZNF202, ZNF227, ZNF251, ZNF277, ZNF350, ZNF395, ZNF436, ZNF558, ZNF561, ZNF626, ZNF639, ZNF641, ZNF646, ZNF655, ZNF664, ZNF706, ZNF710, ZNF746, ZNF75D, ZNF770, ZNF853, ZNG1E, ZNHIT6, ZNRD2, ZNRF2, ZPR1, ZSCAN21, ZSCAN25, ZSCAN29, ZSCAN32, ZYX
